Paper: PMC11696420 (part 1 of 2)
Source: Rummagene, which extracts columns of genes from supplementary tables. Genes are given as human symbols even where the study used another organism, and not in the table's order.

Column: 41467_2024_55617_MOESM3_ESM.xlsx-Sheet1-Supplementary_Data_1_The_2495_differentially_expressed_genes_between_the_L3MBTL3_knockout_L3-KO4_or_L3-KO5_and_control_C_groups_of_SUM159PT_cells
Genes (2429): YPEL3, SH2D6, KIAA0586, FTH1, QSER1, NUDT4, LRRC39, SPRY2, F8, DGKE, FAM20C, PAPOLA, TFF1, KREMEN1, FSTL1, ARHGAP17, ZNF284, PRG4, KLRC2, AHCYL1, EPM2A, SVEP1, ACTR2, NAA16, NAA15, STK17B, TBX2, TCAF2, JMJD7, HSD11B1, MVD, UBASH3B, ATF5, USP24, MFN1, CCDC191, AGGF1, KIF18A, SIX5, MYEOV, CEP97, ZNF292, TMEM98, RRP15, MBNL1, MPHOSPH9, GTF2A1, COL4A3, ADGRG6, NSRP1, CLK1, GLIPR2, ARHGEF9, H3C6, ARSK, DAGLA, TRIOBP, PCM1, SLC18A2, EREG, PNKD, RAD50, ZNG1E, ABHD14B, GPR37, TYMS, TMEM116, COL4A4, ARSG, KIDINS220, PPP1R3C, ZG16B, CASKIN1, FER, FEM1C, DCUN1D1, OTUD6B, CGNL1, C12orf76, NUFIP2, ANKRD18A, KCNH2, PLEKHO2, PPP2R5E, STARD8, SAXO4, LCN2, PRDM1, GNRH1, TAOK1, ZNF404, PCDH9, GAL, EVI2A, HSD3B7, THUMPD1, ANO9, RAB41, TMEM42, ANP32E, BROX, TG, WDR83, SNX21, EPHA3, H2AC20, FADS3, GNL2, ENAH, RUNX1T1, APOE, GLDN, BCL6, TUBG2, PLAC9, SLC44A5, MMP7, RAP1B, CPA3, TTC14, PDE4DIP, FBXO46, ANXA8, RBM3, POLQ, ALPK1, SDR16C5, PPM1E, ZP3, ZNF449, GON7, NAV3, NRN1, EGFL7, NXNL2, E2F3, CD274, CCN1, FKTN, LRIG1, SMC4, AMZ1, MMP1, SAA2, RBMS3, HAUS3, CREB5, CLEC2D, PRDX1, ATOSA, SERPINB9, GP1BA, CCDC59, CXCL8, NNAT, PCED1B, MAGED1, ZNF638, SH3YL1, ULBP1, HCN4, GAMT, SLF1, ALDH1A1, AMMECR1, EMSY, ADGRL1, MMP2, RARRES2, SMIM10, OSCP1, PRKG2, FAM3C, PDE3B, KNL1, ZNF112, CUL2, ZNF432, ARHGEF5, RHBDL1, FOXO4, CRACR2B, LRP12, RPS6KA3, SUSD2, ZNF146, TMED5, AGT, CCDC34, KRR1, C10orf90, RRM1, COQ10A, CTR9, MTX3, SPAG5, MMS22L, UBXN11, MIER3, SLC9A9, SUGCT, CLSPN, CENPK, ZNF691, DTNA, CCDC122, DCUN1D3, TLE6, CHM, CCR10, SLIT2, CIMIP2A, RAB40C, TTC23, GJB3, RELB, TIPE1, TMEM37, ZNF430, DOCK4, ASB9, BCAR3, SLC4A11, UBE2T, NT5M, ZDHHC21, CCDC80, STAP2, APC, NOTCH3, GOLGA4, COQ8A, LRRC69, MRAS, ANXA2R, CKAP2L, VNN1, IGFBP2, C1orf226, EDRF1, FZD8, SCLT1, DCP2, TNC, PARD6B, CRYAB, AXIN2, MYSM1, SERPINB3, CLSTN3, SLC26A1, PFN4, ANKRD36, PPP2R3B, SEC61B, TUBB2B, DHTKD1, RNF24, COL27A1, FOXQ1, XDH, GBP2, LIN54, SREBF2, ZNF611, WNT9A, CORO2B, GPRIN1, NUF2, ANKRD61, NIPSNAP1, ARHGEF25, GOLGA8A, ZNF721, PDK4, SLK, LAMA5, PKDCC, C5AR2, SAA1, NBN, SEC63, B3GNT5, FAM133B, SORBS1, MOAP1, PPP6R3, PRUNE1, ZNF84, ROM1, PHLDB2, PLS1, FBXW7, SATL1, PURA, NOXO1, COL13A1, NUP153, TMEM132A, USP15, KIF20B, CCDC136, SCAF11, IWS1, FANCM, AACS, ATP11C, BCAS2, DOCK10, DHX58, PLK4, RFX5, BLZF1, PIK3C2A, HSPH1, LMNA, SPRING1, PPP1R13L, TRANK1, PITRM1, PTGES, SEZ6L2, CRIM1, ACBD7, GATD3, ATAD5, PLPP4, LTN1, H2BC21, KIF5A, TIGAR, USP2, OPN3, MFAP2, GRTP1, SERPINA5, RAI14, ANKFN1, CLIP1, CLDND2, TRABD2B, FHL2, XRCC2, CCDC68, C1orf50, TDP1, CCNG2, AQP11, EDN2, TMEM123, CRTC1, TMX3, DEPP1, DOCK5, RAB4B, USP1, ECHDC1, APOL1, ZNF285, GHDC, KSR1, SP8, MSX2, TCF7, TNFAIP6, NGEF, CDH2, SEMA6C, ARHGEF6, MT1F, ARSD, HSPA1B, TLCD5, TMEM266, EXD3, NUP188, ACSF2, TBC1D4, WBP4, PWWP2A, FNDC3A, RALA, ADRA1D, MZF1, RPGR, DHX29, GGACT, KDM7A, MGP, RAPGEF2, SLC7A11, RPL21, DRAM1, PRKAA1, MICALL2, FAP, IL33R, BRCC3, KITLG, ABHD5, ARHGEF19, LAMA1, NIBAN1, FAM131A, CDC73, ANKRD13C, SLC22A5, ZNF366, FLOT2, CCDC88A, ADAMTS7, IGFL4, RAET1G, C5orf46, ZBED5, MORN2, FAM151B, RMI1, SLC33A2, B4GALT6, HYCC1, APPL1, TMEM35B, CNTNAP4, TPD52L1, TMEM131, APOBEC3F, ZC3H12C, ACSL4, KIF21A, DLL1, ACADL, FBXO5, CHORDC1, PLAT, GRHL1, TMEM54, DHCR7, EIF5, GRB7, OAS2, FBXO24, DGAT1, SNRPG, FICD, SERPINA3, TIPE3, CLU, KCTD9, USP6NL, CNN3, ZC3H15, SCRN2, PIERCE1, ZFYVE16, NCKAP5L, PHF6, PTK6, CA5B, CRYM, PMS1, ACBD4, CAMK2D, LYG1, ZNF354B, WRN, RO60, NIN, IFITM10, SMC6, ALDOC, OPLAH, ACADS, TMTC2, GIN1, FOLR3, SATB1, LAPTM5, GPNMB, DNAJB4, PRPF40A, KIF5B, SVIP, PHF3, FOXN2, HDHD3, RAC3, NUDT8, STARD5, ANGPTL4, EPRS1, CEP128, EPSTI1, ACTA2, PBLD, AHI1, RRM2, ARL17A, NREP, SNCG, FAM91A1, GRIK2, HRAS, WDR36, LIN7A, VIPR1, AMN1, GPX4, RPUSD3, ZNF507, SLC5A3, ATP6V0E2, CMKLR2, GLP2R, RUNX1, SCLY, ZNF644, SLC20A1, SLC15A3, ATP8B1, PLXNA2, FOXA1, THAP3, TNIK, ETV4, KIF21B, FPR1, ALKBH8, YBEY, MEX3A, HCFC1R1, EPB41L4A, AMTN, SNRK, POSTN, AKR1C3, FGF13, HCLS1, DCPH1, ZNF391, ARFGEF1, OLAH, C11orf65, GDF5, C19orf73, SREK1IP1, HR, ATP2B1, CA9, MUC1, MMP15, ABCA2, DLG5, PTK7, ATOH8, P2RY11, FFAR3, CHEK2, CMTM8, IL7R, RIN3, TM7SF2, FANCB, PTGS1, CASZ1, ARL5B, REEP6, GUSB, ILF2, ST3GAL6, TRIML2, BEND7, ANKEF1, MAFB, UNG, DKK1, PRPH, UCN2, LMO2, CRYGS, SOD3, MGA, TOP2A, FRAT1, TMEM225B, CFH, MEFV, IRF2BP2, CDH18, WASHC4, HLA-C, EVL, FAM161A, TGFBI, CES1, RAPGEF6, GADD45G, DNAJC18, FOSL1, THAP5, MILR1, MSRA, FNDC4, SHLD2, LMTK2, HS2ST1, FBLIM1, TPD52L2, ANKRD28, CENPC, SERPINE2, ETAA1, RASL10B, PLOD2, HEY1, APOD, ASNS, LARP4, HOMER1, TCF4, TAS2R4, PRKCH, ANGPT1, IRF2BPL, CDK18, HSPE1, PI3, SLC25A46, KMT2E, RHPN1, CXCL11, PODXL2, MAPK6, TNFRSF1B, MIX23, SLTM, RC3H2, RFESD, LIN7C, EFNB3, LYSMD1, SENP6, OPTN, TMEM238, SLC39A8, ZSCAN31, AMOTL2, CCN4, CCDC134, TMEM40, IL31RA, HDGFL3, CMBL, PHLDB3, PALD1, ACOX2, GPX3, IL34, PARP10, PDGFRA, DOCK7, KATNAL1, ASPNAT, S1PR3, TRPM7, MOXD1, ATP6V1C1, MASTL, ECM2, CCS, NIPBL, KIAA1586, GGA2, CALM1, S100A16, FBXO41, DDX46, SASS6, FUT1, TMLHE, INHA, OSBPL3, CEMIP2, PPIG, PSG9, DCUN1D4, NEU3, USP21, ARL4C, SSR1, RELCH, ARHGAP18, DNAJC2, KRT86, SUCO, CDIP1, ESF1, EHD1, BOD1L1, CEP162, GAS6, ZHX1, DEK, IL1RAP, SOD2, GRINA, LMLN, AHNAK2, RICTOR, PSMB8, D2HGDH, ZCCHC7, PIK3IP1, C1orf21, NPFF, SBDS, RAB5B, AHCTF1, CASP9, CHD9, USE1, ATP2A1, ZCCHC24, IL1B, ASXL1, OR1F1, ANKRD50, TGIF2, ARHGAP5, CKAP2, ZNF148, CEACAM5, SPANXD, IRAK2, PCTP, LYAR, ITGB5, ZNF28, SLC12A2, SLPI, KIF11, FAR1, RSRC1, TBX6, H4C8, BPTF, STAG1, CIART, LUC7L3, WDHD1, ZDHHC6, ADGRL2, MYL2, TMC6, CRISPLD1, RBM26, ZBTB7B, SCT, FSD1L, KIAA0319L, ITM2C, SMCO4, LHX4, JCAD, TGS1, WDR43, ERN1, ZFPM2, MAP7D3, LOXL1, DNM1, NEURL1, TAGLN, SUSD5, MSMO1, DNAJB7, PSG1, PCNX2, GPRC5A, TMEM198, REST, TASOR, TFEB, NDUFA5, LAMA4, ETNK2, MAGEC1, LIN9, COL4A1, ZNF281, ARHGDIB, PLAC8L1, SSB, ZNF141, NLGN2, BCAP29, MT1E, SKOR1, GALNT15, ENTREP3, NRG1, NPIPA1, PSG5, GNB4, KIF3C, SNAI3, ZBTB2, CEP152, PARP1, IGFLR1, GAL3ST4, POLR1F, KATNAL2, ZNF283, TRIM6-TRIM34, HAUS6, LTBP1, RALGDS, EIF3A, AK6, CXCL2, NXF3, ZNF841, CXCL12, ZNF808, MATR3, SULT1E1, LINS1, RNF217, ODR4, CCDC74A, MARCO, OLFML2A, SLC36A4, SERPINH1, F2RL3, TFPI2, KPNA3, FBLN5, TBC1D17, ZNF107, NINJ1, EVA1C, OPA1, SLC16A6, WDR45, C1QL1, ZNF775, OBSL1, BTN3A3, GIMAP2, SLC12A7, FIGN, CORO1A, ZNF195, SPTLC3, DCLRE1C, CTIF, ANKRD1, COL5A3, NKTR, HEATR6, C7orf57, SLC38A1, TERF1, ROCK1, SMIM13, LDHD, ANXA1, QPRT, SMCHD1, F10, CTH, GRAMD1A, ARHGAP42, NUP210, TOP2B, ANKDD1A, PAM, SKIC3, PEAR1, ACYP2, CDKN1C, TMEM25, LIPE, C4A, TRIM46, RBMS1, NT5DC3, RAB39B, ANKRD2, POU2F1, ALCAM, APOL3, CAMSAP2, SKP2, RFC1, ACSS2, SLC7A7, CXXC4, TEX29, TSPAN6, CORO2A, COL18A1, PBRM1, PDGFD, EDARADD, OSBPL11, HNRNPA3, MACROD1, HSBP1L1, ARID4B, DIPK2A, SPMIP4, PTGIR, PARP11, NECTIN3, FADS1, GTPBP10, CD70, CASP8AP2, USP47, TIMP3, BTN3A2, GSTA2, SH3BGRL2, P2RX6, PHF20L1, ZNF530, AKR1B10, TMEM143, HAT1, TGM1, GTPBP2, PHYHD1, ZIC1, TPMT, CNTNAP1, BORCS6, LMF1, SLC66A3, RTN4, ZNF860, PTPRS, ELOVL4, IL1A, DDO, TP53INP2, ZNF765, SERPINF1, CCDC71L, IDI2, CARNMT1, DIS3, GDA, ZNF268, MPZL3, TTC21A, GJC2, ABCB10, RAPH1, C1QTNF9B, RNF208, ETV5, GAA, SLC25A18, SON, WAPL, NUDT16, ZNF341, COQ8B, ABCA8, TEX9, PNN, NDRG1, CFLAR, PLXNB1, APEH, EID3, CITED4, SP4, CLCNKA, ZNF680, GJD3, LMBRD2, ANKRD13A, INSIG1, TXNIP, MYL9, COL6A1, ATP1B1, ATR, C3AR1, TRIM29, TFPI, ARHGAP11A, TACC1, MYBPC1, CCDC102A, AMIGO2, LSS, IL18R1, OTX1, SH3BGRL3, AIFM3, ADAM19, FOS, WBP2, GPATCH2, NBPF11, IKBIP, PPIL1, STXBP5, LEO1, DBNDD1, CCDC112, ARMH1, NMNAT3, COL9A3, RPL12, ZBED8L, LYRM7, MIS18BP1, EIF4E3, CLDN14, HMGA2, SLC37A2, SRSF11, GRAP2, IFI44, MYO1B, RIPOR2, PICALM, COL1A2, CCDC82, EXOC3L1, MCEE, CRIP1, CEBPG, MAPKAPK3, ARAP2, TRDMT1, RWDD2A, SLC35C1, PPP4R3A, KCNMB4, S100A9, AKAP11, TTLL7, C15orf62, CAPN2, ZNF675, DNAJC3, MTUS1, EPM2AIP1, EML5, CBX7, PID1, RPP25, NOVA2, CENPF, NHLRC2, BACE2, TUBB4B, MTERF1, TMTC3, CD33, TMEM145, RYR2, FZD4, MAP1LC3A, SLC39A10, PARG, XAGE2, TENT5B, RAD54B, SPTY2D1, ASPH, KIF23, HOXA6, CELSR2, ORC3, RAB3B, ASIC1, GSKIP, OXCT2, PPL, PLEKHG5, GCFC2, SREK1, TRHDE, ZNF543, ZNF365, TWF1, ZC3H12B, MAGOHB, POP5, TMEM129, PRKAB2, AMIGO3, ZNF678, DCPS, SETX, INSC, CCDC183, PODNL1, USP37, OBI1, PPEF1, B3GNT2, KCNIP3, NFKB2, KIF2A, FGF21, OPRL1, H2AC6, SGO1, PDZD2, UPF3B, ANXA5, SYNPO2, RGS14, TRIB3, HLA-B, DPH3, MX2, DMBX1, ZNF385A, MAPK13, SMKR1, LCORL, MKX, NLRC5, DDHD1, PHYHIP, NOL12, ABCE1, CFB, PLPP2, TAPBP, TIMM8A, BAMBI, RANBP2, PDZK1IP1, FRMD5, TASOR2, ICAM2, UBA6, FCGR2A, CAND2, BCDIN3D, IDE, RBM27, KIF3A, CRACD, VSIR, GABRG1, ICAM1, OLFML3, CD74, RLIM, TMT1A, MFSD1, RLF, ZNF747, TRAPPC10, PLPP3, LZTFL1, ANKRD36C, CXCL10, C1QTNF6, PNPLA4, ANKRD26, NFKBIE, ARHGEF4, TCP1, YPEL2, ABCB6, RNFT2, TFAM, CDC14B, MPHOSPH10, ITGA6, FAHD2B, CPLANE1, GALNT1, LCOR, FBXO6, KPNA4, SUOX, MAP2K3, GABARAPL1, TMEM53, CYP2D6, DOLPP1, SCX, SV2A, PRKACB, PCSK9, GARNL3, GNAZ, PAQR7, LBH, LMOD1, TMF1, EXOC6, LPCAT4, THOC2, DHRS12, CASTOR2, RBPJ, B4GALNT1, NOD1, RBM25, BLM, RANBP6, CAPN3, ZNF175, GBGT1, ALX3, CHML, STAG2, MT-ND2, CFAP221, CYP1B1, STXBP2, RAPGEF3, THEMIS2, TRIM34, RHOF, ARHGAP29, RASAL2, KRT17, SYT12, S100A4, WHRN, MDM2, SMC3, SRSF10, KIAA0513, ACAD11, VASN, SUB1, EXTL2, ZNF92, KIF13B, HDGFL1, LRRC37A3, OSBPL8, CD109, TRIM58, WDR1, LSM6, B4GALT1, CASP10, KIF14, HOXB7, IDH2, CEMIP, TNS4, PPP4R2, CD1D, CYP27B1, ALOXE3, GLI1, NKIRAS1, PRPF38B, SMARCAD1, FOXL2, MOB3C, TLR4, DNAJC25, TRIM33, BRCA2, ROCK2, POLI, ANKS1B, EPB41L3, SLC43A3, FBN1, FUCA1, HELB, ULBP3, OAZ3, EPS8L3, ADAM8, ASB13, PPP1R12A, PRICKLE3, TP53I11, PSD4, CYP4F12, COXFA4L2, NIPSNAP2, C8orf48, ICE1, GPATCH11, ZRANB2, SLC29A4, MFSD6, CHUK, COLGALT2, CEP290, PRPF39, SYNE3, PUS7, EDEM2, CAV1, HMMR, NKD2, RASA2, OTUD4, TCN2, PMEL, LPXN, ANK2, TNFRSF14, RDM1, FIBCD1, SACM1L, KYAT1, NT5E, ERGIC2, H2AC17, IL13RA2, CEP170, NDUFAF4, ADGRE2, CLIC2, ITGA10, ITGA7, MBP, BEND3, ZNF621, TYRP1, PKN2, PIK3CD, GTF3C5, ZFC3H1, PEX11G, AGPAT4, EFNA3, MLXIPL, IL17D, SH3BP1, CYP2R1, CERCAM, TFB1M, CXADR, SELENOP, ZNF37A, CST6, MTDH, CTXN1, ELOVL7, EIF1AX, KCNAB2, VCAN, IFI6, FN1, NUP50, GPR155, FMNL2, RDX, FUOM, MFSD2A, CLCF1, TLK1, CPZ, SMIM1, SLCO2A1, ANKRD36B, CTDP1, BORA, PRPS1, SYBU, KRT34, ZNF185, TBC1D8B, E2F7, MPHOSPH8, ANK3, TCERG1, TENT5A, FMNL1, ABCA1, SIMC1, SGMS2, DEPTOR, MEGF6, CYP4F11, C5orf34, REEP5, SELENOI, PSG2, NOTUM, GEN1, UTRN, LAYN, CEBPD, CCL5, RIF1, SLAMF8, NUP62CL, RAB26, ABCA7, DNAJC13, MICU2, CDCA2, ITGB4, B2M, TMX1, ASF1A, PARD3B, PRKG1, KCTD5, SEL1L3, UNC13D, SYNCRIP, BRCA1, BZW1, SMOX, TBK1, TMSB4X, SLC37A4, SUN3, STXBP3, TAF2, RAB3A, SCD, ATP5MC1, ATP2A3, HSD17B6, ZNF654, MT-ND4L, NBPF12, POLA1, H3C7, TPST1, AKR7A3, SUSD1, AOC2, MYEF2, CCDC102B, COL6A2, C1QTNF1, ADAM10, SOCS4, ZNF555, SLC41A1, ACAP1, EMB, CEP135, ZNF484, NPIPB4, TRNP1, IREB2, GBP4, ZNF433, ROR1, ZNF326, TJP1, SETD2, PLEKHA5, TXLNG, DHX36, DGKH, RC3H1, IL1R1, AZGP1, BAZ1A, ZNHIT6, PLCG2, BBX, MMRN2, RBCK1, CAVIN2, LENG9, SPOCK1, HCAR2, ORM1, LRCH4, DNAI4, CEP85L, ADSS1, KRT19, SAMD11, MSANTD3-TMEFF1, SPCS3, BEND6, APH1B, GP1BB, CADM3, BCAM, ZNF181, AP4E1, CSPP1, CCNE1, FCGRT, ELK3, SLC2A4, HADH, PLCL2, EML2, TRMT13, MLLT6, ENTPD7, DBF4, LMCD1, XYLT1, NAA50, CCDC18, PRAF2, TESK2, BDP1, SERPINB8, MTMR7, CPE, CD22, TMEFF2, SSNA1, PTPRK, AKR1A1, AKR1C2, BLOC1S2, ASCC3, TBC1D8, RSRC2, PUS7L, GDF15, GPR176, MYO1D, KYNU, ARID2, GLMN, EDIL3, KDR, RAB27B, IFITM1, TOPORS, DAAM1, SIAE, PHF7, COL12A1, PSTPIP2, FAM13B, CH25H, TIMM10, PCF11, ZBTB11, BARD1, AP4S1, PPARGC1A, GCSAM, ZNF845, PRR5-ARHGAP8, SCARF2, MDK, PIGZ, TMEM8B, SAMD9, TSHZ2, H2AC25, HEATR1, JMY, SPEN, POLR3G, PDS5B, NBR1, H3C8, RASSF8, CRYBG3, H2AC15, FABP4, RABGAP1L, RPH3AL, A1BG, SLFN5, GMFB, TNFRSF25, TMEM205, XRCC4, MAP3K7CL, CHD1, AIM2, CFAP184, ESRP2, RHEBL1, UPF2, CIDEC, GSDMD, LEPR, COLEC11, H1-10, SNED1, RAD18, ZNF567, TRAPPC8, EFNB1, UACA, CYP26B1, CCDC126, ADGRA2, DSG2, EXOC5, ATP13A3, PLAAT4, GDPD1, HCN2, XKR8, PCBP3, TOMM20L, ARRDC4, PSMD12, SRGAP2B, DLGAP5, FOXS1, ISYNA1, KLHDC8B, FCRLA, PRP4K, MMP14, PTPRJ, ZNF480, ZNF431, IGFBP3, SLAIN2, SLC8A1, ZNF488, SECISBP2L, MAN2B1, FKBP11, MNS1, GMFG, FRYL, MAP1B, CCNT2, GSTZ1, EFNB2, ITGA1, DDIAS, EML1, CTSF, CACNB1, HIF1A, NYAP1, ZNF600, ZNF692, CDC14A, SLC2A9, TMOD1, CARF, SGO2, FCHO1, PLAUR, GPR143, RECQL, PPIL4, EEF1E1, CDA, LPCAT2, ZNF503, NID1, KNTC1, ANLN, PAPLN, ASTN2, HYI, MGLL, WNT7B, KRABD2, TTC39A, CPT1C, TSC22D2, ARHGEF2, LHPP, DNAJC12, PGM1, ATRX, EDN1, SCNN1G, JPH1, SLC22A15, LPAR2, SEMA3C, ADAMTS1, RAB21, CCN2, ACOT4, C3, ZBTB3, TOPBP1, G2E3, PIGA, PAQR3, SPSB2, BLTP3B, TUBA1A, SAA2-SAA4, HDAC6, SPC24, TMEM130, ACOX3, ZUP1, HRCT1, NPIPA5, ASPM, A4GALT, STAT4, BTN3A1, NEK8, RABEP1, RXFP1, ECM1, CTDSPL2, GPSM1, VPS36, TNFRSF10C, SPOPL, HSPG2, MME, LRRCC1, APOBEC3D, PSPN, BCLAF3, RASL11A, PCDH18, NOC3L, EZH2, SH3TC1, GLIPR1, UCHL5, CEP63, STYX, RUVBL1, ZNF385B, PPIP5K2, UNC5B, CCDC92, TPRG1, PDLIM3, IFNAR1, FBXL17, NANOS1, WDR44, IFI16, DSEL, MC1R, RTN4RL2, ZNF527, PFKFB2, ATP6V1B1, LARP7, ATXN7L2, RPAP3, FGFR1, DYSF, STAC2, PICK1, CASP3, DNAJC10, LLPH, TRIM26, EEA1, DDIT3, PPP4R3B, BOC, PLCE1, POMK, KHDRBS3, UBR3, C1S, CD2AP, AOX1, CYP11A1, VPS50, LYPD6B, KCNMA1, HYAL1, IGSF8, EFNA1, MAPK3, CKAP4, KMT2C, PTPRB, PDGFB, PGAM4, C1RL, ADA, PBX1, DCBLD2, LRRC58, RAB7B, PHACTR2, CHD7, KCNQ5, CPAP, IGFL1, TPR, TUBA1B, BCAT1, GSTA4, P2RX7, NTN4, EDEM3, ZNF396, UTP15, C11orf71, GBP3, SPATS2L, STK38L, ACTL8, LBX2, ERG28, CLDN15, ECT2, LTV1, LOX, CDC27, TYW3, ADAMTS2, EIF5B, ADAMTSL4, CUBN, TCEAL3, MANEA, HTR2C, SLC17A7, SORT1, ZC3H12A, PRRC2B, RUFY2, ACVR1B, DLG3, BCLAF1, GATA3, SH3RF3, SLC30A1, TRIM36, SMARCD3, LSP1, EBF1, ZNF674, BBLN, IQSEC2, SNAI1, NMNAT2, XAF1, MZT1, TNNC1, MYCBP2, TMPPE, B3GNT3, BEX1, SDAD1, EBI3, ZNF708, C1orf53, CEP192, KREMEN2, DNAAF4, ZNF583, MAGEA2B, BIRC3, LRG1, PNRC1, OSBPL5, EPHX2, ICAM5, PGAM5, MAP4K4, INKA1, CA2, CCAR1, C5AR1, PPP4R4, TTC32, ZSWIM6, PHIP, ECH1, SMNDC1, PLD2, ZNF846, TTC39B, ALG10, PTK2B, ERICH2, C14orf93, CREBRF, PLAC8, ETV1, GPRC5B, CD40, STRN, MAOA, MAP4K5, PATZ1, RASL11B, EMP2, EML4, DYRK2, COPS2, BBS12, PISD, UBE2K, MPI, PRKAA2, CDC45, NUPR1, TCP11L2, CAP2, LRP6, ZBTB41, SLC25A35, H1-2, SMAD4, DST, CCDC69, PPP1R3F, ZNF26, CEP112, C17orf100, ADARB1, TMOD3, GDAP1, FSBP, RNF144B, IL6, DHFR2, SLC30A7, ZMYM5, ITPR2, PYCARD, KRCC1, ADD2, HYKK, CD83, GXYLT1, SAA4, UBA7, AMD1, PROB1, ACTBL2, PSME1, SPATA24, CIP2A, TMED7, KCNN4, FYN, DIAPH3, CLCN4, LNPEP, GAB2, ZNF311, RBBP6, WNT5A, SYT7, SPHK1, BIRC6, SH3BGRL, PMPCA, WDR76, CCDC47, H2AC13, PAK1IP1, CHRNA5, SLC25A27, SNCA, LIN7B, ITIH4, CTSD, CPLX1, DYNC2H1, TOP1, RPS6KA2, GCNT1, TMEM63C, FAT1, PRSS36, CLEC3B, HSD11B1L, GLT8D2, CRISPLD2, NLRP1, ZNF461, APOC3, TMEM229B, OTUB2, MYLIP, TENM2, C1R, FHIP1A, UBAP1L, MTRR, ZGRF1, PPP2R3A, LBR, CTSK, CDC42BPA, PRTN3, CD9, CDCA7, TLE4, PLEKHN1, GLCE, JMJD1C, ETV7, USP8, TSPAN10, CACNA2D3, MINDY2, HAUS1, SCARA5, CCDC150, TNPO1, BDNF, ZNF577, FGFR4, UTP25, RPS6KB1, NDC80, USP54, KLF12, FDXR, NOL8, IL1R2, AGBL3, KLF8, FBL, LNPK, IMPA2, SEMA4D, NSUN4, SERPINB4, DGAT2, TSPAN18, PLA2R1, NEURL1B, PDPN, MAP2, RTP4, ACO1, ALDH3B1, EMP1, SNRNP25, GPR87, TRAPPC9, ABCA10, EPGN, TPP2, CSF3, MSANTD2, RNF146, GPCPD1, MRPL14, KBTBD8, NSUN7, BEAN1, ADM2, SMC2, FAM111A, PLA2G4C, STXBP1, ANKRD40, ADAMTS9, RAB13, HELZ, BCKDHA, FIGNL1, EGR1, HTRA1, CYP4B1, TCIRG1, ADAMTS3, EFNA4, CDK15, ZNF12, C3orf52, F2RL2, TMCO6, RNF180, IQGAP1, CERS4, SERPINA1, ARHGAP21, YTHDC2, FAAH, FLRT1, TIAM1, MRNIP, LRRC73, CCDC61, FDFT1, P2RX4, CWF19L2, FKBP4, NPAT, GOLIM4, C2orf69, PSG4, FOSB, CEMP1, TRIM22, TEX19, DNAI3, MACO1, ZEB1, DNAJB14, CTBS, LARP6, SMARCA5, ANKRD30B, STMN3, TAP1, PDCD10, CCP110, ENO1, KTN1, VPS13A, PUM3, RAB3D, PSMB3, RCCD1, PRKCZ, NEK11, TJP2, CDK6, BBC3, IL6ST, CENPE, MT-ND1, GPR180, SUZ12, GFPT2, MPP7, MUC3A, NOP58, ACKR1, C3orf18, FAM107A, ARL13B, HLA-F, SFMBT1, PLD1, CEP55, STX1B, ACY3, MIGA1, SAMSN1, STARD10, RBL1, FAM167A, TRMO, ENGASE, PTX3, TTK, GPR173, ZDHHC20, RNF44, SERPINI1, KCNH5, NFE2, SSX2IP, MED23, ANXA8L1, TYSND1, ABHD14A, PRRC2C, EIF5A2, IFT81, PAXBP1, PIM1, C1D, UBE3A, SRFBP1, SULT1B1, ARL5A, VPS26A, ZNF441, MYCBP, GAS1, CWC22, LCTL, INPP4B, LRP1, ZNF684, ARHGEF16, PGBD3, ARSB, PCP2, FAM117A, GLB1L2, SYNE2, TRAF3IP2, NPIPB15, TMOD4, WWC1, PHKA2, MAK16, SPDL1, PLSCR4, UTP20, MKI67, ITGB2, HSPA8, VEGFA, PHAX, ZNF419, SPON2, HLA-A, CA3, PACSIN3, CEP350, RTKN2, SLC66A2, GALNT7, COL28A1, SLC35A3, INO80D, FGFR1OP2, ZDBF2, FERRY3, SCNN1A, RAVER2, BAZ1B, PIBF1, ZSWIM4, TMEM167A, LAT2, RLN3, AMDHD2, ORC1, DGKB, DCK, EXOSC2, TMEM182, TDO2, ADAMTS6, NEXN, GALNT4, AKR1B1, TTLL11, TMEM61, KMT5C, MT2A, SLC27A2, SPAG7, C16orf95, FGFBP3, CIRSR, NEDD4, IFT140, DLX4, ROBO3, PKN3, PPTC7, MSANTD4, MOV10, TMEM91, RB1, PLXND1, GABPB1, CD27, KCNG2, FBXO33, CISH, UBR1, DNAAF19, IDUA, TESMIN, ZC3H6, ZNF267, DHRS3, SBNO1, MAN1A2, MYBL1, TNFAIP2, MEIS2, RAB20, MTBP, ATP8B3, CCNYL1, COMMD8, GABPA, LRRC40, PDS5A, TUBG1, PDIA5, MTR, BAHCC1, DYM, WDR88, USP34, XPO4, EPPK1, C2CD2L, ZNF670, U2SURP, CEBPZ, CCDC66, NCAPD3, OXCT1, ASMTL, LYPD1, RPL39L, GLIS2, SESN1, CADPS2, TWSG1, FBXO44, HERC5, DEPDC1, C20orf144, PLAU, TMPRSS15, ITGB8, MAPRE3, EIF4A2, PRTG, CARMIL1, RNPEPL1, CCDC149, ZC3H13, NEMF, ORM2, CCND1, LACC1, ABL2, TAS2R5, MESP1, ANXA3, DICER1, AMIGO1, ACTG2, SNPH, PPFIA3, KRT5, MIMS2, PYROXD1, DNTTIP2, MMAB, KRAS, CYB5A, AHR, DBP, CMTM1, MVK, AQP9, PLEKHH1, NDUFAF8, C1QTNF12, ELANE, UBLCP1, CLMB, PRSS27, STRN3, TRPV1, TNRC6A, SLC68A1, TENM3, EPB41L1, AOC3, FOXF1, DDR2, OSTM1, AQP3, PARP16, PPP1R12B, PCK2, SLC16A13, SACS, MED13, HPGD, COL4A2, PCDH7, ZNF628, NCBP1, VMAC, CLDN6, PLLP, PDZD8, QKI, FRMD6, SPTBN2, LPAR1, SNAPC1, H2AJ, MAPK7, PDE4B, CENPQ, SMC5, SKA3, CD14, USP16, ZNF614, METTL25B, LIPT2, QRICH2, CHI3L1, SLC39A11, OCEL1, EDNRA, JUP, ZFR, LRRFIP1, KIF15, ATOSB, PLXNC1, ATAD2, CTNNBIP1, NUFIP1, CMTM7, BCO2, TAF5, CCNJ, CREB1, MEX3C, ZNF74, SERPINB1, NRIP2, DUSP10, TET2, MAP3K2, ITGA11, CLGN, CDC5L, PURB, DDX21, EZR
